Gene lists read by software from the paper's tables and supplementary files (Rummagene). Names were converted to human gene symbols, whatever the organism studied; row order is not kept.

Genes (7): CXCL5, IL6R, TNFRSF1B, CXCL10, CCL2, TNFRSF1A, IL6
Column: v1.xml-Table_1-Gene

Paper: PMC4107009
